Paper: PMC3696041
Gene lists read by software from the paper's tables and supplementary files (Rummagene). Names were converted to human gene symbols, whatever the organism studied; row order is not kept.

Column: pone.0067766.s002.docx-0-Gene
Caption: Universal Probe Library primer design tool and were purchased from Sigma Aldrich (Table S1, **S2**)  List of primers used for MMP and TIMP qRT-PCR analysis. (DOCX)  Click here for additional data file
Genes (9): MMP14 MMP16 MMP2 MMP3 MMP7 MMP8 MMP9 TIMP1 TIMP3
